Gene lists read by software from the paper's tables and supplementary files (Rummagene). Names were converted to human gene symbols, whatever the organism studied; row order is not kept.

Genes (1460): AARS1, AASS, ABCE1, ABCG2, ABRACL, ACAT2, ACOT7, ACP3, ACTB, ACTC1, ADAM19, ADAMTS1, ADAMTS18, ADAMTS6, ADAMTS9, ADD2, ADGRG1, ADGRG6, ADGRL1, ADGRL2, ADI1, ADISSP, ADK, ADM, ADRM1, ADSL, ADSS2, AFG3L2, AGL, AGO1, AGPAT5, AHCYL1, AHNAK, AIF1L, AIMP2, AK4, AK6, AKAP9, AKIRIN1, ALCAM, ALDH3A2, ALG11, ALYREF, AMIGO2, AMOT, ANAPC11, ANK2, ANKRD1, ANKS1A, ANP32B, ANP32E, ANXA2, ANXA3, ANXA5, AP1S1, AP2B1, APEX1, APLP2, APOC1, APOE, APP, APRT, ARF5, ARF6, ARHGAP28, ARHGAP29, ARHGDIB, ARID3A, ARID5B, ARL2, ARL3, ARL4A, ARL4C, ARL5A, ARL6IP1, ARLN, ARMCX3, ARPC3, ARPC5, ARPC5L, ASAP1, ASS1, ATOX1, ATP1A1, ATP1B1, ATP1B3, ATP2B1, ATP2B4, ATP5IF1, ATP5MC1, ATP5MC2, ATP5ME, ATP5MK, ATP5PD, ATP6AP1, ATP6AP2, ATP6V1F, ATRX, ATXN7L3B, AURKB, AZIN1, B2M, B4GALT1, BAALC, BAMBI, BANF1, BASP1, BCL11A, BCL7C, BCOR, BEX1, BEX2, BID, BIRC5, BLOC1S2, BMP4, BMS1, BOC, BOLA3, BOP1, BRI3, BRIX1, BRK1, BST2, BUD23, BUD31, BZW2, C11orf96, C1QBP, C1orf105, C1orf21, CA11, CA12, CACNA2D2, CACYBP, CADM1, CALB1, CALD1, CALM2, CALM3, CALR, CALU, CAMK2N1, CAPG, CAPN2, CAPN6, CAPNS1, CAST, CBFA2T2, CBLB, CBLN1, CBR1, CBR4, CBX1, CBX3, CCBE1, CCDC112, CCDC167, CCDC3, CCDC50, CCDC80, CCDC85B, CCDC86, CCDC92, CCNA2, CCNB1IP1, CCND1, CCND2, CCNG2, CCNI, CCT2, CCT3, CCT4, CCT5, CCT6A, CCT7, CD24, CD320, CD59, CD63, CD99, CDC123, CDC26, CDC42, CDC50A, CDC6, CDCA7L, CDH1, CDH11, CDH3, CDK6, CDKN1C, CDKN3, CDON, CDT1, CDV3, CEBPZ, CENPH, CENPM, CENPU, CENPV, CERCAM, CERT1, CETN2, CETN3, CFAP298, CFAP95, CFL1, CFLAR, CGNL1, CHAF1A, CHCHD2, CHCHD3, CHD3, CHD7, CHEK1, CHMP3, CIMAP3, CIRBP, CITED2, CKB, CKS1B, CKS2, CLCN5, CLDN10, CLDN4, CLNS1A, CLSPN, CLSTN2, CLU, CMSS1, CNBP, CNMD, CNTNAP2, COA1, COA4, COA6, COCH, COL14A1, COL1A2, COL25A1, COL2A1, COL3A1, COL4A1, COL4A2, COL4A5, COL4A6, COL5A2, COL6A1, COPB2, COPE, COTL1, COX17, COX20, COX5A, COX7A2, COX7C, CPE, CPSF2, CRABP1, CRABP2, CREB3L2, CREG1, CRIP2, CRIPTO, CRYM, CSE1L, CSNK2A1, CSRP1, CSRP2, CST3, CTBP2, CTHRC1, CTNNA1, CTNNB1, CTNND1, CTPS1, CTSB, CTSL, CTSV, CTTNBP2, CUTA, CXCL14, CXXC5, CYCS, CYP1B1, CYP2S1, DAAM1, DAB2, DACT1, DAXX, DBF4, DBI, DCAF13, DCLK1, DCTN2, DCTN3, DCTPP1, DCUN1D5, DDAH2, DDOST, DDT, DDX1, DDX18, DDX21, DDX27, DDX39B, DDX46, DDX5, DEK, DERA, DESI2, DGCR6, DHX15, DHX33, DIMT1, DIO3, DKC1, DLC1, DLGAP4, DLX5, DMD, DMKN, DNAJC1, DNAJC15, DNAJC19, DNAJC2, DNAJC7, DNMT3B, DNTTIP2, DOK4, DOK5, DPPA4, DPYSL3, DRAXIN, DSC2, DSCC1, DSP, DST, DSTN, DTD1, DTNA, DTX4, DUSP6, DYNC1H1, DYNC1I2, DYNC1LI1, DYNLL1, DYNLRB1, EBNA1BP2, EBPL, ECHDC1, ECPAS, EDNRB, EEF1B2, EEF1D, EEF1E1, EFNA1, EGLN3, EIF1AX, EIF1B, EIF2S1, EIF2S3, EIF3B, EIF3F, EIF3K, EIF3M, EIF4A1, EIF4A3, EIF4E, EIF4EBP1, EIF5A, EIF5B, EIF6, ELK3, ELOB, EMC10, EMG1, EMP3, ENC1, ENO1, ENPEP, ENTPD4, ENY2, EOMES, EPAS1, EPB41L3, EPCAM, EPHA1, EPHA4, EPHB3, EPHB6, EPRS1, EPSTI1, ERP27, ESF1, ETFB, ETS1, ETV4, EVA1B, EXOSC3, EXOSC5, EXOSC7, EZR, FABP5, FAM110B, FAM120AOS, FAM162A, FAM32A, FAM89A, FAM89B, FARP1, FARSA, FBL, FBLN1, FBXO2, FBXO5, FCF1, FERMT1, FEZ2, FGF2, FGFR1, FHOD3, FIGNL2, FKBP1A, FKBP4, FLNB, FLRT3, FLT1, FLVCR1, FN1, FNDC3B, FOXH1, FOXO3, FRAS1, FREM2, FRG1, FRMD6, FSCN1, FSTL1, FUCA2, FUT8, FXR1, FXYD5, G3BP1, GABARAP, GABRB3, GABRP, GADD45A, GADD45G, GALNT1, GALNT11, GALNT6, GAP43, GAR1, GARS1, GART, GAS1, GATA3, GCSH, GDF3, GDF6, GFRA1, GGCT, GGH, GINS2, GLB1, GLI3, GLMN, GLO1, GLRX3, GMNN, GNAS, GNG4, GNG5, GNL3, GNPNAT1, GOLGA2, GOLGA4, GOLGB1, GOLM1, GOSR2, GOT2, GPATCH4, GPC4, GPI, GPRC5B, GPX7, GREB1L, GRHPR, GRID2, GRPEL1, GRWD1, GSE1, GSN, GSPT1, GSTM3, GSTO1, GSTP1, GTF2H2, GTF3A, GTF3C6, GUCY1A1, GUK1, GULP1, GYPC, H1-10, H2AC14, H2AJ, H2AZ1, H2AZ2, H3-3A, H3-3B, H4C3, HAND1, HAND2, HAPLN1, HDLBP, HEATR1, HELLS, HEPH, HES1, HES6, HEY1, HIF1A, HINT1, HIP1, HLA-A, HLA-B, HMGA1, HMGA2, HMGN1, HMGN5, HMMR, HNRNPA0, HNRNPA1L3, HNRNPAB, HNRNPH3, HNRNPL, HNRNPM, HNRNPU, HOMER3, HOXB2, HOXB6, HP1BP3, HPGD, HPRT1, HSD17B4, HSP90AB1, HSP90B1, HSPA4, HSPA8, HSPA9, HSPD1, HSPE1, HTRA1, IARS1, ID3, IDH1, IDH2, IDI1, IER2, IFI16, IFITM1, IFITM2, IFITM3, IFRD2, IGDCC3, IGF1, IGFBP3, IGFBP5, IGFBP7, IGSF3, IL6ST, ILF2, IMP3, IPO5, IQGAP1, IQGAP2, IRX3, ISL1, ISYNA1, ITGA2, ITGA9, ITGAV, ITGB1, ITGB5, ITM2B, ITM2C, ITPRID2, ITSN1, IVD, JADE1, JAG1, JAKMIP2, JARID2, JMJD1C, JPT1, JUP, KALRN, KANK1, KAT7, KCMF1, KCNE5, KCNK12, KCNMA1, KCNMB4, KCTD1, KCTD12, KDELR1, KDELR2, KDM5B, KDM6B, KDR, KHDRBS3, KIAA1217, KIF1A, KIF20B, KIF26B, KIF5B, KIFAP3, KLF10, KNOP1, KPNB1, KRT18, KRT19, KRT7, KRT8, KRTCAP2, KRTCAP3, KTN1, L1TD1, LAMA1, LAMA5, LAMB1, LAMC1, LAMP2, LAMTOR4, LAMTOR5, LAPTM4A, LARP7, LARS1, LBH, LCP1, LDHA, LDHB, LEFTY2, LEPROT, LHFPL2, LHFPL6, LIMA1, LIMCH1, LIMD2, LIN28A, LIX1, LMO4, LPAR6, LPL, LRATD2, LRP2, LRP8, LRPAP1, LRRC47, LSM10, LSM12, LSM6, LSR, LTA4H, LTBP1, LUM, LY6E, LYAR, LYPD6, LYPD6B, LYPLA1, MACIR, MACROH2A1, MACROH2A2, MAD2L1, MAD2L2, MAF, MAFB, MAGED1, MAGED2, MAGI3, MAK16, MAL2, MAML2, MANBA, MAP1B, MAP2, MAP4K4, MAP7D3, MARCKS, MARCKSL1, MAT2A, MCM10, MCM4, MCM5, MCM6, MCTS1, MDFI, MDK, MDN1, MECOM, MEIS1, MEIS2, MESD, MEST, METTL9, MEX3A, MFGE8, MGST1, MGST3, MID1, MIF, MIMS2, MIX23, MLLT11, MLLT3, MMD, MMP14, MMP15, MMP2, MMP24OS, MMP9, MORC4, MORF4L1, MPC2, MPHOSPH6, MPZL1, MRC2, MRPL11, MRPL12, MRPL13, MRPL16, MRPL17, MRPL21, MRPL3, MRPL30, MRPL32, MRPL34, MRPL4, MRPL40, MRPL42, MRPL47, MRPL52, MRPS23, MRPS26, MRPS34, MRPS35, MRTO4, MSRB2, MSX1, MSX2, MT-ATP6, MT-ATP8, MT-CO1, MT-CO3, MT-CYB, MT-ND3, MT-ND4, MT-ND4L, MT-ND5, MT-ND6, MT1E, MT1F, MT1G, MT1H, MT1X, MT2A, MTHFD1, MTHFD2, MTLN, MTPN, MXD4, MXRA5, MXRA8, MYCN, MYEF2, MYH9, MYL12B, MYL6, MYL9, MYO1B, MYO6, MYOF, MYSM1, MZT2B, N4BP3, NAA15, NAA50, NAE1, NAP1L1, NARS1, NASP, NAT10, NAV1, NCBP2, NDN, NDUFA11, NDUFA13, NDUFA3, NDUFA6, NDUFAF2, NDUFAF4, NDUFAF8, NDUFB1, NDUFB11, NDUFC1, NDUFC2, NDUFV2, NECTIN2, NEDD9, NEFM, NELFE, NES, NET1, NFE2L3, NFYB, NHP2, NIFK, NIP7, NKX1-2, NLGN4X, NLN, NME1, NMRK2, NMT1, NOB1, NOC3L, NOL11, NOL4L, NOL7, NOLC1, NOP10, NOP16, NOP56, NOP58, NOPCHAP1, NPC2, NPFF, NPM1, NPM3, NQO2, NR6A1, NREP, NRIP1, NRK, NRP1, NRP2, NRXN1, NTHL1, NUCLEOLIN, NUDC, NUDCD1, NUDT4, NUFIP2, NUP54, OCIAD2, ODC1, ODF2L, OLFML3, OSBPL9, P2RY6, P4HB, PA2G4, PABPC1, PABPC4, PAGR1, PAICS, PAK1, PAK1IP1, PALLD, PAPSS1, PAQR8, PARP1, PARVA, PAWR, PBX1, PCDH10, PCDH17, PCDH7, PCNA, PCYOX1, PDCD11, PDCD4, PDCD5, PDE3A, PDGFA, PDIA3, PDK1, PDLIM1, PDPN, PDXDC1, PEA15, PEBP1, PEG10, PFDN1, PFDN6, PFN1, PFN2, PGLS, PHACTR2, PHB1, PHB2, PHC1, PHC2, PHGDH, PHLPP1, PIEZO2, PIK3R1, PIMREG, PITPNB, PKDCC, PKIB, PKIG, PKN1, PKP2, PLA2G2A, PLAAT3, PLBD1, PLCH1, PLD3, PLIN2, PLOD1, PLOD2, PLPP1, PLPP3, PLTP, PLXNA2, PMAIP1, PMP22, PNN, PNO1, PNRC1, PODXL, POLE3, POLR1B, POLR1G, POLR1H, POLR2F, POLR2G, POLR2I, POLR3G, POLR3K, POP5, POP7, POU5F1, PPA1, PPA2, PPARG, PPAT, PPDPF, PPFIBP1, PPIA, PPIB, PPIC, PPIL1, PPP1CA, PPP1CB, PPP1R14B, PPP1R2, PPP2R2B, PRCP, PRDX2, PRDX3, PRELID1, PREX2, PRICKLE1, PRIM1, PRKCI, PRKX, PRLR, PRMT1, PRMT2, PRODH, PRP4K, PRPS1, PRRC2B, PRRT4, PRRX1, PRSS12, PRSS23, PRSS8, PRTG, PRXL2A, PSAP, PSAT1, PSIP1, PSMA3, PSMA5, PSMB10, PSMB4, PSMC4, PSMD11, PSMD12, PSMD14, PSME3, PSMG4, PSTPIP2, PTCH1, PTGES3, PTK7, PTMS, PTN, PTOV1, PTPMT1, PTPRF, PTPRZ1, PTTG1IP, PUM1, PUM3, PURA, PUS7, PXDN, PYCR1, QDPR, QKI, QPRT, QSER1, RAB11B, RAB13, RAB31, RAB34, RAB5C, RABGAP1L, RAI14, RALY, RAN, RANBP1, RARRES2, RASGRP1, RBFOX2, RBM25, RBM3, RBM47, RBMS1, RBMX, RBPMS2, RCC2, RCN1, RDX, RELN, RERE, RESF1, REV3L, REXO2, RFC3, RGS5, RHEB, RHOB, RHOBTB3, RHOC, RHOU, RIDA, RIF1, RMND5B, RNASEH2C, RNF43, RNF5, RNPS1, RPA3, RPF2, RPL11, RPL12, RPL14, RPL17, RPL18A, RPL19, RPL22, RPL22L1, RPL23A, RPL26, RPL27, RPL30, RPL32, RPL34, RPL35, RPL35A, RPL36, RPL36A, RPL37, RPL37A, RPL38, RPL39, RPL6, RPL7L1, RPL8, RPLP2, RPS10, RPS15, RPS15A, RPS16, RPS17, RPS18, RPS21, RPS23, RPS24, RPS25, RPS26, RPS27, RPS28, RPS29, RPS6, RPS7, RPS8, RRAS2, RRM2, RRP1, RRP12, RRP15, RRP1B, RSL1D1, RSL24D1, RSRC1, RTL8C, RUNX1T1, RUVBL1, S100A10, S100A11, S100A13, S1PR3, SAFB, SAFB2, SALL2, SALL3, SAMD1, SCAF11, SCG3, SCNN1A, SCO1, SCUBE3, SDC2, SDC4, SEC11C, SEC61G, SELENOK, SELENOP, SELENOW, SEMA5A, SEPHS1, SEPTIN11, SEPTIN6, SEPTIN7, SEPTIN8, SERBP1, SERF2, SERINC5, SERPINE2, SERPINH1, SESN3, SET, SF3A3, SF3B4, SFRP1, SFRP2, SGK1, SH2D4A, SH3BGRL3, SH3BP5, SH3KBP1, SH3PXD2A, SHD, SHMT2, SHROOM3, SHTN1, SINHCAF, SIVA1, SKA3, SKIL, SLC12A2, SLC16A1, SLC16A10, SLC1A3, SLC1A5, SLC20A1, SLC25A3, SLC25A6, SLC29A1, SLC36A4, SLC38A2, SLC39A1, SLC39A14, SLC3A2, SLC44A2, SLC4A8, SLC6A8, SLC7A11, SLC7A3, SLC7A5, SLC8A1, SLCO2A1, SLIRP, SLK, SMAD3, SMAD9, SMAGP, SMARCA2, SMC3, SMC6, SMDT1, SMS, SNAI2, SNRNP40, SNRPA, SNRPA1, SNRPB, SNRPD1, SNRPD3, SNRPE, SNRPF, SNRPG, SNRPN, SNU13, SNX14, SNX2, SOCS1, SOCS2, SORT1, SOX12, SOX17, SOX2, SOX4, SOX7, SOX9, SPARC, SPART, SPATC1L, SPATS2L, SPINT1, SPINT2, SPPL2A, SPRY2, SPTAN1, SPTBN1, SQSTM1, SRC, SRM, SRP14, SRRM1, SRSF7, SS18L2, SSB, SSBP1, SSR2, SSR4, ST13, ST6GALNAC3, STARD10, STAT3, STIL, STMN1, STMP1, STOM, STT3B, STUB1, STX8, SUCO, SULF2, SUMO1, SUPT16H, SURF2, SV2A, SYAP1, SYNCRIP, SYT7, TAF11, TAGLN, TAGLN2, TALDO1, TANC1, TANC2, TARDBP, TAX1BP1, TBC1D1, TBC1D9, TBCA, TBX3, TCAF1, TCEAL2, TCEAL3, TCEAL8, TCEAL9, TCF4, TCIM, TCOF1, TDG, TECR, TENM4, TERF1, TES, TFAM, TFAP2A, TFAP2C, TFDP2, TFRC, TGFBI, TGIF1, TGS1, THY1, THYN1, TIMCC, TIMM13, TIMM44, TIMP4, TLE1, TLE4, TLN1, TM7SF2, TMA7, TMBIM4, TMBIM6, TMED10, TMEM106C, TMEM123, TMEM126A, TMEM126B, TMEM14B, TMEM183A, TMEM258, TMEM54, TMEM88, TMPRSS11E, TMSB10, TMT1A, TMX1, TNC, TNFRSF12A, TNRC18, TNS3, TOMM40, TOMM5, TOMM6, TOMM7, TOP1, TP53BP2, TPD52L1, TPM1, TPM3, TPST2, TPT1, TRA2B, TRAP1, TRAPPC4, TRIAP1, TRIL, TRIM24, TRIM55, TRIM71, TRIOBP, TRMT10C, TRMT112, TRPM7, TSC22D1, TSLIG3A, TSPAN6, TSR1, TTC1, TTC3, TUBA1A, TUBA4A, TUBB, TUBB2A, TUBB2B, TUBB4B, TWIST1, TXLNG, TXN, TXNDC17, U2SURP, UBAP2L, UBASH3B, UBB, UBE2E3, UBE2J1, UBE2K, UBE2R2, UBE2S, UBXN4, UCHL1, UFC1, UGP2, ULK1, UMPS, UNC5C, UNG, UQCC3, USO1, USP10, USP14, USP44, USP7, USP9X, UTF1, UTP18, UTP20, UTRN, UXT, VAMP7, VAMP8, VASH2, VAT1L, VCAN, VCL, VEGFB, VGF, VIM, VOPP1, VPS28, VPS35, VRTN, VSIG10, VSNL1, VTCN1, WARS1, WDR12, WDR3, WDR43, WDR54, WDR74, WDR75, WDR83OS, WFDC2, WIPF1, WLS, WNT5A, WNT5B, WNT6, WWC2, WWTR1, XBP1, XPO1, XPOT, XRCC5, YARS1, YBX1, YBX3, YPEL2, YPEL5, YTHDC1, ZFHX3, ZFP36L1, ZFP36L2, ZIC2, ZIC5, ZMIZ1, ZNF121, ZNF281, ZNF385A, ZNF398, ZNF428, ZNF483, ZNF503, ZNF521, ZNF608, ZNF770, ZNHIT1, ZRANB2, ZSCAN10
Column: media-1.xlsx-pluripotency-exiting-gene

Genes (676): ABRACL, ACAT2, ACTC1, ACTN1, ADAMTS18, ADAMTS6, ADAMTS9, ADGRL2, AHNAK, ALYREF, AMD1, AMOT, ANAPC15, ANK2, ANKS1A, ANP32A, ANP32B, ANXA2, ANXA3, AP1S1, AP1S2, AP2B1, APELA, APLP2, APOC1, APOE, APRT, ARF1, ARHGAP28, ARHGAP29, ARL6IP1, ATP1B1, ATP2B1, ATP5MC1, ATP5PD, AURKA, B2M, B3GNT7, BAMBI, BEX2, BID, BIRC5, BOC, BSG, BST2, BZW2, C11orf96, C1QBP, C1orf105, C1orf21, C1orf35, CA11, CA12, CACHD1, CACYBP, CALD1, CALM2, CALR, CALU, CAMKK2, CAPN2, CAPN6, CAPNS1, CAST, CBR1, CBX3, CCBE1, CCDC167, CCDC3, CCDC80, CCNA2, CCND1, CCNG2, CCNI, CCT2, CCT5, CCT6A, CD1D, CD320, CD63, CD99, CDC26, CDC42, CDC50A, CDH11, CDH3, CDK6, CDKN3, CDON, CDX1, CDX2, CENPE, CENPH, CENPM, CENPU, CENPV, CERS4, CETN3, CGNL1, CHCHD10, CHCHD2, CHMP2A, CHMP3, CKB, CKS1B, CKS2, CLCN5, CLDN10, CLIC1, CLSPN, CLSTN2, CNTFR, CNTNAP2, COA6, COL14A1, COL1A1, COL25A1, COL2A1, COL3A1, COL4A2, COL5A2, COL6A1, COMT, COTL1, COX6B1, COX7A2, CREG1, CRLF1, CSK, CSRP1, CSRP2, CST3, CTHRC1, CTNNB1, CTSL, CTSV, CTTNBP2, CXCL14, CXXC5, CYCS, DAAM1, DACT1, DBI, DCLK1, DDX21, DEK, DHCR24, DIPK2A, DLGAP4, DLX5, DMKN, DNMT1, DNMT3B, DOK4, DSEL, DSP, DSTN, DTWD2, DTX4, DUSP6, DUT, DYNC1I2, EBNA1BP2, EBPL, EDNRB, EEF1E1, EGLN3, EIF1AX, EIF3B, EIF3K, EIF4A1, EIF4E, EIF5A, ELK3, EMC10, ENC1, ENTPD4, ENY2, EPAS1, EPHA4, EPSTI1, ERP27, ETS1, ETV4, EVX1, FABP5, FAM89A, FARP1, FBL, FBLN1, FBXO5, FDFT1, FEN1, FERMT1, FGFR1, FKBP4, FKBP5, FLRT3, FOXH1, FOXO3, FREM2, FRMD6, FST, FUT8, FXR1, G3BP1, GABARAP, GABRB3, GABRP, GAD1, GAL, GALNT1, GALNT6, GDF6, GFRA1, GGCT, GINS2, GJA1, GLB1, GLI3, GLO1, GMNN, GNAI2, GNB4, GNG5, GOLGA2, GOLGB1, GOSR2, GPATCH4, GPC3, GPRIN3, GREB1L, GRID2, GRM4, GSTO1, GTF3C6, GUCY1A1, GYPC, H1-2, H1-3, H1-4, H1-5, H2AX, H2AZ1, H4C3, HAND1, HAPLN1, HAS2, HDAC2, HES1, HEY1, HIF1A, HINT1, HLA-B, HLA-DQB1, HMGA1, HMGB2, HMGB3, HMGN2, HMX1, HNRNPAB, HNRNPC, HNRNPD, HNRNPM, HOXB6, HPDL, HPRT1, HSD17B4, HSPA4, HSPA8, HSPA9, HSPD1, HSPE1, HTRA1, ID3, ID4, IDH1, IFI16, IFITM1, IGDCC3, IGF1, IGFBP2, IGFBP3, IGFBP4, IGFBP5, IGFBP7, IGSF3, IGSF8, IPO5, IRX3, ISL1, ITGA2, ITGA9, ITGAV, ITGB1, ITM2B, ITM2C, JADE2, KALRN, KANK1, KCNMA1, KCTD12, KCTD6, KDM6B, KDR, KIAA1217, KIF26B, KIFAP3, KLF3, KPNB1, KTN1, L1TD1, LAMA1, LAMB1, LAMC1, LAPTM4A, LCP1, LDB2, LDHB, LEFTY2, LIMCH1, LIN28A, LIX1, LMNB1, LMO4, LPAR6, LPL, LRRN1, LSM6, LUM, LYAR, MACF1, MACIR, MACROH2A1, MACROH2A2, MAD2L1, MAFB, MAGED2, MAGI3, MAML2, MAP1B, MAP2, MAT2A, MCM3, MCM4, MCM5, MCOLN3, MDH1, MDK, MECOM, MEIS1, MEIS2, MESD, MESP1, METTL9, MGST1, MID1, MIMS2, MIS18A, MMD, MMP2, MMP9, MRPL11, MRPL12, MRPL13, MRPL42, MRPS28, MRPS34, MRPS6, MRTO4, MSRB2, MSX1, MT-ATP8, MT-CO1, MT-CO2, MT-ND2, MTPN, MXD4, MXRA5, MXRA8, MYL12A, MYL12B, MYL6, MYL9, MYO1B, MYOF, NANOG, NASP, NCKAP1, NDUFA13, NDUFB1, NEDD9, NEFM, NELFE, NES, NET1, NFKBIA, NIPA1, NIPA2, NKX1-2, NLGN4X, NME1, NMU, NOL4L, NOP10, NOP56, NOP58, NPC2, NPM1, NQO2, NR6A1, NRK, NRP1, NRP2, NSA2, NTS, NUCKS1, NUCLEOLIN, NUDCD1, NUDT4, OAT, ODC1, OSBPL9, P2RY6, P3H2, PABPC1, PABPC4, PAGR1, PAICS, PALLD, PAPSS1, PAQR8, PARVA, PBX1, PCDH10, PCDH17, PCDH7, PCLAF, PCNA, PCSK1N, PDE3A, PDHB, PDIA3, PDPN, PFN2, PGM1, PGRMC1, PHACTR2, PHLDA1, PIK3R1, PKDCC, PKP2, PLA2G2A, PLD3, PLPP3, PLSCR1, PLXNA2, PMAIP1, PMP22, PNP, POU5F1, PPARG, PPDPF, PPFIBP1, PPIB, PPP1R14B, PRDX2, PRDX3, PRDX4, PRDX5, PRELID1, PRIM1, PRMT2, PRODH, PRPS1, PRRG4, PRRX1, PRSS12, PRSS23, PRTG, PSAP, PSIP1, PSMD14, PSTPIP2, PTGES3, PTMA, PTN, PTPRZ1, PYCARD, QDPR, QPRT, RAB13, RAB31, RALY, RAN, RANBP1, RARS1, RASGRP1, RBMX, RBPMS, RBPMS2, RCC2, RDX, RELN, RERE, RGS5, RHOU, RNF7, RPL17, RPL19, RPL22L1, RPL24, RPL29, RPL36A, RPL39L, RPL7A, RPS17, RPS23, RPS24, RPS29, RPS7, RRM2, RTN4, S100A10, S100A11, S100A13, S1PR3, SALL1, SAMD1, SCAF11, SCT, SELENOH, SEMA5A, SEPHS1, SEPTIN11, SEPTIN6, SEPTIN7, SEPTIN8, SERF2, SERINC5, SERPINB9, SERPINE2, SESN3, SET, SFRP1, SGK1, SGMS1, SH3BP5, SHISAL2B, SIVA1, SLC16A1, SLC16A10, SLC16A9, SLC1A3, SLC1A5, SLC25A3, SLC2A1, SLC38A1, SLC39A1, SLC44A1, SLC4A8, SLC7A3, SLC7A5, SLC7A8, SLC8A1, SLIT2, SMARCA2, SMIM3, SNRPA1, SNRPB, SNRPD1, SNRPF, SOCS1, SORT1, SOX2, SOX4, SOX7, SOX9, SP5, SP6, SPARC, SPINT2, SPTBN1, SRC, SRP14, SRP9, SRRM2, SRSF2, SRSF3, SRSF7, SRSF8, SRSF9, SSR4, SSU72, ST13, ST6GALNAC3, STAG2, STIL, STMN1, STMP1, STOM, SUCO, SULF2, SUMO1, SUMO3, TANC1, TANC2, TBC1D9, TBCA, TBXT, TCEAL2, TCEAL4, TCEAL8, TCF4, TCF7L1, TCIM, TENM4, TGFB1, TGFBI, TIMCC, TK1, TLE4, TMBIM6, TMEM106C, TMEM97, TMPO, TMSB10, TMT1A, TNC, TNNT1, TOMM40, TOMM5, TPD52, TPM1, TPST2, TRIB2, TRIL, TRIM55, TRIM71, TRIML2, TSC22D1, TTC3, TUBA1A, TUBB, TUBB2A, TUBB2B, TWIST1, TXN, TYMS, U2SURP, UBASH3B, UBC, UBE2C, UBE2S, UCHL1, UNC5C, UNG, UQCR11, UQCRQ, VBP1, VIM, VPS28, VRTN, WFDC2, WIPF1, WLS, WNT5B, WNT6, WWTR1, YARS1, ZC3HAV1, ZNF281, ZNF428, ZNF503, ZNF608, ZNF675
Column: media-1.xlsx-early_progenitor-gene

Genes (680): ABRACL, ACAT2, ACTC1, ACTN1, ADAMTS18, ADAMTS6, ADAMTS9, ADGRL2, AKAP12, ALDH7A1, AMER2, AMIGO2, AMOT, ANKS1A, ANP32A, ANP32B, ANXA3, ANXA5, AP1S1, AP1S2, AP2B1, APELA, APOC1, APP, APRT, ARHGAP18, ARHGAP28, ARHGAP29, ARHGAP42, ARHGDIB, ARL5A, ARL6IP1, ARLN, ATP12A, ATP1B1, ATP2B1, ATP5IF1, ATP5PD, ATRX, AURKB, B2M, B3GNT7, BID, BOC, BST2, BZW2, C12orf57, C1QBP, C1orf105, C1orf21, CA12, CACYBP, CALD1, CALU, CAMKK2, CAPN2, CAPN6, CAPNS1, CAST, CBR1, CBX3, CCBE1, CCDC167, CCDC3, CCDC80, CCDC88A, CCND1, CCND2, CCNI, CCT5, CCT6A, CD1D, CD47, CD55, CD99, CDC42, CDC50A, CDC6, CDH11, CDH2, CDH3, CDH7, CDK6, CDKN1C, CDKN3, CDON, CDV3, CDX2, CENPE, CENPH, CENPV, CERS4, CERS6, CETN3, CFAP95, CGNL1, CHCHD10, CHCHD2, CHD9, CHMP2A, CHMP3, CIMAP3, CIRBP, CKB, CKS1B, CLDN10, CLDN4, CLIC1, CLSPN, CLSTN2, CNTNAP2, COL14A1, COL1A1, COL2A1, COL3A1, COL4A1, COL4A2, COL5A2, COL6A1, COMT, COTL1, COX7A2, CPE, CREB3L2, CREG1, CRIP1, CSRP1, CSRP2, CST3, CTHRC1, CTNNAL1, CTNNB1, CTSB, CTSL, CTSV, CTTNBP2, CXCL12, CXCL14, CXXC5, DAAM1, DACT1, DCLK1, DDX39A, DEK, DIO3, DMKN, DNAH11, DNAJC19, DNMT1, DNMT3B, DOK4, DPYSL2, DPYSL3, DSEL, DSP, DSTN, DUSP2, DUT, DYNC1I2, EDNRB, EEF1E1, EFNA1, EGLN3, EIF1B, EIF2S2, EIF3J, EIF3K, EIF4A1, EIF5A, ELK3, EMC10, ENC1, ENO1, ENY2, EPAS1, EPHA4, EPSTI1, ERGIC3, ERRFI1, ETS1, EVX1, EZR, FABP5, FAM110B, FAM89A, FARP1, FBL, FBLN1, FEN1, FERMT1, FHOD3, FIGNL2, FKBP4, FLNA, FLNB, FLRT3, FN1, FOXH1, FOXO3, FRAS1, FRMD6, FUT8, FXR1, GABARAP, GABRP, GAL, GALNT1, GALNT10, GALNT6, GALNT7, GATA2, GDF6, GFRA1, GGCT, GINS2, GJA1, GLB1, GLO1, GLTP, GMNN, GMPS, GNG5, GOLGA2, GOLGA4, GOLGB1, GOLM1, GOSR2, GPC3, GPRIN3, GREB1L, GSTO1, GUCY1A1, GYPC, H1-3, H1-4, H1-5, H2AX, H2AZ1, H3-3A, H4C3, HAND1, HAND2, HAPLN1, HES1, HEY1, HIF1A, HLA-B, HLA-DQB1, HMGA1, HMGB2, HMGB3, HMGN2, HMX1, HNRNPAB, HNRNPC, HNRNPF, HNRNPM, HOXB6, HPGD, HSD17B4, HSP90AA1, HSPA9, HSPD1, HSPE1, HTRA1, ID1, ID3, ID4, IDI1, IER3, IFI16, IGDCC3, IGF1, IGFBP2, IGFBP3, IGFBP5, IGFBP7, IGFBPL1, IGSF3, IRX2, IRX3, ITGA2, ITGA9, ITGAV, ITGB1, ITGB5, ITM2B, ITM2C, ITPR2, ITPRID2, JTB, KALRN, KANK1, KCNE5, KCNMA1, KCNMB4, KCTD12, KDM6B, KIAA1217, KIF1A, KIF26B, KIF5C, KIFAP3, KLF3, KRT19, KTN1, L1TD1, LAMA1, LAMB1, LAMC1, LAPTM4A, LAPTM4B, LCP1, LDHA, LDHB, LEFTY2, LHFPL2, LIMCH1, LIN28A, LITAF, LIX1, LMO4, LPL, LRRN1, LSM6, LUM, LYPD6, MACF1, MACIR, MACROH2A1, MAD2L1, MAFB, MAGED1, MAGED2, MAGI1, MAGI3, MAML2, MAP1B, MAP2, MAP4K4, MCM3, MCM4, MCM5, MCM6, MCOLN3, MCTS1, MDH1, MDK, MECOM, MEIS1, MEIS2, MEST, METTL9, MGST1, MID1, MIMS2, MMD, MMP2, MMP24OS, MMP9, MOB3B, MORF4L2, MPZL1, MRC2, MRPL11, MRPS15, MRPS34, MRPS6, MRS2, MSRB2, MSX1, MT-ATP8, MT-CO1, MT-CO2, MT-ND2, MTPN, MXD4, MXI1, MXRA5, MXRA8, MYBL2, MYL12B, MYL6, MYL9, MYO10, MYO1B, MYOF, NANOG, NASP, NAV1, NCBP2, NDRG2, NDUFA13, NDUFB1, NDUFB4, NDUFC1, NDUFV2, NEFM, NELFE, NES, NET1, NFKBIA, NICOL1, NIPA1, NKX1-2, NMT1, NMU, NOL4L, NPC2, NPM1, NQO2, NRK, NRP1, NRP2, NSA2, NTS, NUAK1, NUCKS1, NUDT1, NUDT4, OAT, OAZ1, OPTN, ORC6, OSBPL9, OST4, P2RY6, P3H2, P4HA1, PABPC1, PABPC4, PALLD, PALM3, PAPSS1, PAQR8, PARP1, PARVA, PBX1, PCDH17, PCDH7, PCLAF, PCNA, PCSK1N, PDE3A, PFN2, PGRMC1, PHACTR2, PIK3R1, PIM2, PITPNB, PKDCC, PKIB, PLA2G2A, PLD3, PLP1, PLPP3, PLXNA2, PM20D2, PMP22, PODXL, POU5F1, PPDPF, PPFIBP1, PPIC, PPP1R14B, PPP1R2, PRDX3, PRDX4, PRDX5, PRELID1, PRKAR2B, PRMT2, PRRT4, PRRX1, PRSS12, PRSS23, PRTG, PSAP, PSIP1, PSMD14, PSTPIP2, PTGES3, PTK2, PTMA, PTN, PTPRZ1, PXDN, PYCARD, QDPR, QPRT, RAB25, RAB31, RALY, RAN, RANBP1, RARRES2, RARS1, RASGRP1, RASSF9, RBFOX2, RBMX, RBPMS, RDX, RELN, RERE, REXO2, RHOU, RIPOR2, RND3, ROR1, RPL17, RPL22L1, RPL29, RPL36A, RPL7A, RPS17, RPS23, RPS24, RPS27L, RPS29, RPS7, RRM2, RTL8C, RTN4, S100A10, S100A11, S100A13, S1PR3, SALL1, SAMD1, SAP18, SAT1, SCAF11, SCT, SELENOH, SEMA3E, SEMA5A, SEPTIN11, SEPTIN7, SERF2, SERINC5, SERPINB9, SESN3, SET, SFRP1, SGK1, SGMS1, SH3BP5, SHISAL2B, SIPA1L2, SIVA1, SLC16A10, SLC16A3, SLC1A3, SLC1A5, SLC25A17, SLC2A3, SLC38A1, SLC38A2, SLC39A1, SLC3A2, SLC44A1, SLC4A8, SLC7A11, SLC7A3, SLC7A5, SLC7A8, SLCO2A1, SMAD3, SMARCA2, SMS, SNAI2, SNRPA1, SNRPB, SNRPB2, SNRPF, SNX2, SOCS1, SOX4, SOX7, SP5, SP6, SPARC, SPART, SPINT2, SPRY2, SPTBN1, SRC, SRP9, SRSF2, SRSF3, SRSF7, SRSF9, SSR4, ST13, ST6GALNAC3, STIL, STMN1, STMP1, STOM, SUCLG1, SUCO, SULF2, SUMO1, SV2A, SYT1, SYT7, TANC1, TBCA, TCEAL2, TCEAL4, TCEAL8, TCEAL9, TCF4, TCF7L1, TCIM, TECR, TENM4, TGFBI, THY1, TIMCC, TK1, TLE4, TLE5, TMBIM6, TMEM141, TMEM54, TMEM88, TMPO, TMSB10, TMT1A, TNC, TNNT1, TOMM5, TPD52, TPM1, TRAF5, TRIB2, TRIL, TRIM55, TRIM71, TSC22D1, TSLIG3A, TSPAN6, TTC3, TUBA1A, TUBB, TUBB2A, TUBB2B, TUBB6, TUT4, TWIST1, TXN, TYMS, TYRO3, UBASH3B, UBE2E3, UBE2S, UCHL1, UNC5C, UNG, UPP1, UQCR11, UQCRQ, VBP1, VIM, VPS28, VRTN, WASF1, WDR77, WFDC2, WIPF1, WNT5B, ZFAND5, ZMIZ1, ZNF428, ZNF462, ZNF503, ZNF521, ZNF608
Column: media-1.xlsx-late_progenitor-gene

Genes (912): ABCG2, ABRACL, ACKR3, ACLY, ACP3, ACSS2, ACTC1, ADAMTS18, ADAMTS6, ADAMTS9, ADGRG6, ADGRL2, ADSL, ADSS2, AFAP1L2, AGL, AGPAT5, AHCYL1, AHNAK, AIF1L, AKAP1, AKAP12, AKAP9, ALCAM, ALDH7A1, AMD1, AMOT, ANGPT1, ANKS1A, ANP32E, ANXA2, ANXA3, ANXA4, AP1S1, APLP2, ARF4, ARF6, ARHGAP10, ARHGAP24, ARHGAP29, ARHGAP32, ARID3A, ARL4C, ARL5A, ARLN, ARMCX3, ARPC3, ARPC5, ASPM, ASRGL1, ATOX1, ATP1A1, ATP1B1, ATP1B3, ATP2B1, ATP5MC1, ATP5MC2, ATP5PD, ATP6AP2, ATXN7L3B, AURKB, B2M, BAMBI, BARD1, BASP1, BCAT1, BEX1, BEX2, BIRC5, BMP4, BOC, BOLA3, BRCA1, BRIX1, BUB1B, BZW2, C11orf96, C1GALT1, C1QBP, C1orf105, C1orf115, C1orf21, CA5B, CACNA2D2, CADM1, CALD1, CALM2, CALU, CAMK2N1, CBR1, CBR4, CCBE1, CCDC186, CCDC3, CCDC6, CCDC80, CCDC85B, CCDC88A, CCKBR, CCNA2, CCNB1, CCNB1IP1, CCND1, CCND2, CCND3, CCNG2, CCNI, CCT2, CCT5, CD24, CD320, CD63, CD81, CDC42, CDC50A, CDC6, CDCA7, CDCA7L, CDH1, CDH2, CDK1, CDK2AP1, CDK4, CDKN1C, CDKN3, CDON, CDT1, CDV3, CEBPZ, CENPE, CENPF, CENPH, CENPK, CENPM, CENPU, CENPV, CENPW, CENPX, CERT1, CFAP95, CGN, CHAF1A, CHCHD2, CHEK1, CHMP2A, CITED2, CKAP2, CKB, CKS1B, CKS2, CLCN5, CLDN10, CLDN4, CLDN6, CLINT1, CLSPN, CLTB, CLTC, CMSS1, CNBP, CNN2, COL1A1, COL25A1, COL2A1, COL3A1, COL4A1, COL4A2, COL5A2, COPA, COPB2, COPE, COTL1, COX20, CPE, CRABP1, CREB3L2, CRIPTO, CSRP1, CSRP2, CTNNA1, CTNNB1, CTSC, CTSL, CTSV, CTTNBP2, CXCL12, CXCL14, CYCS, CYP2S1, DAAM1, DACT1, DAG1, DBI, DCLK1, DCTPP1, DDX21, DEK, DESI2, DGCR6, DHCR24, DHFR, DIO3, DKC1, DLGAP4, DLGAP5, DMD, DMKN, DNAJC15, DNAJC9, DNMT1, DOK4, DPPA4, DPYSL2, DPYSL3, DSC2, DSCC1, DSP, DSTN, DTL, DTX4, DTYMK, DUSP6, DUT, DYNLL1, EBNA1BP2, EBP, EBPL, ECH1, EDNRB, EEF1B2, EEF1E1, EFHD2, EGLN3, EHBP1, EIF1AX, EIF3E, EIF4EBP1, EIF5A, EIF5B, ELK3, EMC10, EMILIN2, ENC1, ENO2, ENPEP, ENTPD4, ENY2, EPAS1, EPB41L2, EPCAM, EPSTI1, ERG28, ETV4, EXOSC7, EZH2, EZR, F11R, FABP5, FAM110B, FAM111B, FAM133B, FAM162A, FAM184A, FAM3C, FAM89A, FBL, FBXO5, FDFT1, FDPS, FDX1, FEN1, FERMT2, FEZ2, FGFBP1, FGFR1, FLRT3, FN1, FNBP1L, FOXH1, FOXO3, FTH1, FTL, FUT8, GABRB3, GABRP, GADD45A, GAL, GALNT1, GALNT6, GALT, GARS1, GAS1, GATA3, GCHFR, GCLM, GCSH, GINS2, GLA, GLB1, GM2A, GMNN, GNAI2, GNL3, GOLGA2, GOLGA4, GOLGB1, GOLM1, GPATCH4, GPC3, GPR157, GRHL1, GSTO1, GSTP1, GTF3C6, GYPC, H1-3, H1-4, H1-5, H2AC14, H2AJ, H2AX, H2AZ1, H3C2, H4C3, HAND1, HAND2, HAPLN1, HDIP1, HDLBP, HEBP1, HELLS, HEY1, HIF1A, HLA-C, HMGA1, HMGA2, HMGB1, HMGB2, HMGCS1, HMGN2, HMGN3, HMGN5, HMMR, HNRNPAB, HNRNPH3, HOXB2, HOXB6, HPGD, HSD17B4, HSPA8, HSPA9, HSPB1, HSPB8, HSPD1, HSPE1, HTRA1, IARS1, ID2, ID3, ID4, IGDCC3, IGF1, IGFBP2, IGFBP3, IGFBP5, IGSF3, IQGAP1, ISL1, ITGA6, ITGB1, ITM2B, JADE3, JARID2, JPT1, JUP, KALRN, KANK1, KAT7, KCNK12, KCNMB1, KDELR1, KDELR2, KDM5B, KHDRBS3, KIAA1217, KIF11, KIF20B, KIF23, KLHL23, KNOP1, KPNA2, KPNB1, KRT18, KRT19, KRT7, KRT8, LAMC1, LAMP2, LAPTM4B, LCP1, LDHA, LDHB, LEFTY2, LEPROT, LHFPL2, LHFPL6, LIMA1, LIMD2, LIN28A, LIX1, LMNA, LMNB1, LMO4, LPL, LPP, LRATD2, LRCH1, LRP1, LRRN1, LSM6, LTBP1, LUC7L3, LY6E, LYAR, LYPD6, LYPD6B, MAD2L1, MAF, MAFB, MAGED1, MAGEF1, MAGI3, MANBA, MAP1B, MARK1, MAT2A, MCM10, MCM3, MCM4, MCM5, MCM6, MCM7, MDK, MDN1, MECOM, MEIS1, MEIS2, MESD, METTL9, MFAP3L, MFGE8, MGST1, MID1, MIF, MIS18A, MIX23, MKI67, MKRN1, MMD, MMP2, MMP9, MORF4L2, MPC2, MPZL1, MRPL1, MRPL11, MRPL34, MRPS23, MRTO4, MSMO1, MSX1, MSX2, MT-CO1, MT-CO2, MT-ND1, MT-ND2, MT-ND3, MT-ND4L, MT2A, MTHFD1, MTHFD2, MVD, MXD4, MXRA5, MXRA8, MYH9, MYL12B, MYO1B, MYOF, NABP1, NAE1, NAGK, NANOG, NAP1L1, NASP, NAV2, NDC80, NDUFA13, NDUFAB1, NDUFAF2, NDUFV2, NES, NETO2, NFE2L3, NFIL3, NHERF1, NHP2, NKX1-2, NLN, NME1, NMU, NOL4L, NOL7, NOLC1, NOP10, NOP16, NOP56, NOP58, NOPCHAP1, NPC2, NPFF, NPM1, NPM3, NQO1, NQO2, NRIP1, NRK, NSA2, NTHL1, NTS, NUAK1, NUCLEOLIN, NUDCD1, NUDT4, NUDT4B, NUDT8, OAT, OCIAD2, ODC1, OLFML3, OPTN, OSBPL9, P2RY6, PA2G4, PABPC1, PAICS, PAK1IP1, PALLD, PALS1, PAPSS1, PARP1, PATJ, PBX1, PCLAF, PCNA, PCNX4, PCSK1N, PDCD11, PDCD4, PDCD5, PDIA3, PDLIM1, PDPN, PDXDC1, PEG10, PFN1, PGRMC1, PHB1, PIEZO2, PIK3R1, PIM2, PIP4K2A, PKP2, PLA2G2A, PLBD1, PLD3, PLK1, PLPP2, PLPP3, PLS3, PLXNA2, PMAIP1, PNP, PODXL, POLD3, POLR3G, POLR3K, POU5F1, PPA1, PPARG, PPIA, PPIB, PPP1CB, PPP1R14B, PPP1R2, PPT1, PRDX3, PRELID1, PRIM1, PRKX, PRLR, PRMT2, PRODH, PRPS1, PRRG4, PRRX1, PRSS8, PRTG, PRXL2A, PSAT1, PSIP1, PSTPIP2, PTGES3, PTMA, PTPRF, PTPRZ1, PTS, PTTG1, PYCARD, QPRT, QSER1, RAB11FIP1, RAB13, RAB15, RAB1A, RAB2A, RAB31, RAB3B, RAB5C, RAD51AP1, RALBP1, RALY, RAN, RANBP1, RAPGEF1, RASGRP1, RASSF8, RBMS1, RBPMS, RBPMS2, RCC2, REEP5, RERE, RESF1, REXO2, RFC1, RFC2, RFC3, RGS5, RHOBTB3, RIF1, RIPOR2, RNF43, RNPS1, RPL17, RPL22L1, RPL23A, RPL24, RPL26, RPL27, RPL32, RPL34, RPL35A, RPL36, RPL37, RPL37A, RPL38, RPL39, RPL4, RPL41, RPL6, RPS17, RPS18, RPS21, RPS23, RPS24, RPS25, RPS27, RPS28, RPS29, RPS7, RPS8, RPUSD3, RRBP1, RRM1, RRM2, RRP15, RRP1B, RSL1D1, RTN4, RUVBL1, RYBP, S100A10, S100A11, S100A6, SACS, SAMD1, SAT1, SC5D, SCAF11, SCAND1, SCUBE3, SDC2, SDC4, SEC11A, SEC31A, SEC61B, SELENOM, SEMA6A, SEPHS1, SEPTIN10, SEPTIN11, SEPTIN7, SEPTIN8, SERBP1, SERINC5, SERP1, SERPINE2, SESN3, SET, SFRP1, SFRP2, SGK1, SGO1, SH3BP5, SH3KBP1, SH3PXD2A, SHD, SHTN1, SIRAL2, SIVA1, SLC12A2, SLC16A9, SLC1A3, SLC1A5, SLC20A2, SLC22A23, SLC25A1, SLC25A5, SLC2A1, SLC2A3, SLC38A1, SLC39A7, SLC3A2, SLC7A2, SLC7A5, SLC8A1, SLCO2A1, SLIRP, SLK, SMARCA2, SMC2, SMC3, SMC4, SMS, SMTNL2, SNAI2, SNRPA1, SNRPB, SNRPB2, SNRPD1, SNRPF, SNRPG, SOCS4, SOX17, SOX2, SOX4, SOX7, SPATS2L, SPC25, SPIN4, SPINT1, SPINT2, SPNS2, SPOPL, SPP1, SPPL2A, SPSB4, SQLE, SRC, SRM, SRSF10, SRSF7, SSB, SSR4, STARD10, STIL, STOM, STON2, STT3B, SUCO, SUMO1, SUPT16H, SYDE2, TACC1, TACC3, TAGLN, TAGLN2, TANC2, TBC1D1, TBC1D9, TBCA, TBX3, TCEA1, TCEAL1, TCEAL4, TCEAL9, TCF4, TCF7L2, TCIM, TCOF1, TEAD1, TECR, TERF1, TET1, TFAP2A, TFAP2C, TFDP2, TGFBI, TIMM13, TINAGL1, TK1, TLE4, TM7SF2, TMA16, TMA7, TMBIM6, TMED10, TMEM123, TMEM167A, TMEM37, TMEM54, TMEM64, TMEM97, TMPO, TMSB15A, TMSB4X, TMT1A, TMTC1, TNFRSF12A, TOMM40, TOMM5, TOMM7, TOP2A, TPD52L1, TPI1, TPM1, TPM4, TPST2, TPX2, TRA2B, TRIM28, TRIM55, TRIML2, TRPM7, TSC22D1, TSC22D3, TSPAN5, TSTD1, TUBA1B, TUBB2A, TUBB2B, TWIST1, TXLNG, TXN, TXNDC12, TYMS, U2SURP, UACA, UBASH3B, UBC, UBE2C, UBE2D3, UBE2J1, UBE2S, UBXN4, UCHL1, UGP2, UNC119, UNC5C, UNG, USP44, VAMP7, VAMP8, VCAN, VIM, VPS28, VPS35, VRK1, VRTN, VTCN1, WDHD1, WFDC2, WIPF1, WLS, WNT4, WNT6, WWC3, XPO1, YAP1, YBX3, YPEL2, YPEL5, YWHAH, ZDHHC24, ZFAND5, ZFHX3, ZFP36L2, ZMAT4, ZNF552, ZNF587, ZWINT
Column: media-1.xlsx-specified-gene

Paper: PMC11257495 (part 1 of 2)
